Gene lists read by software from the paper's tables and supplementary files (Rummagene). Names were converted to human gene symbols, whatever the organism studied; row order is not kept.

Genes (7): TOX3, RAB5B, INSR, YAP1, FSHR, AOPEP, HMGA2
Column: srep12619.pdf-1-Nearby; srep12619-s1.pdf-0-Unnamed_2
Caption: Supplementary Information

Paper: PMC4518258
